Paper: PMC3988456
Gene lists read by software from the paper's tables and supplementary files (Rummagene). Names were converted to human gene symbols, whatever the organism studied; row order is not kept.

Column: v1.xml-Table_1-Unnamed_0
Genes (6): IFNA1, IL10, IL1B, IL4, IL6, NCAM1
